Gene lists read by software from the paper's tables and supplementary files (Rummagene). Names were converted to human gene symbols, whatever the organism studied; row order is not kept.

Genes (9): CYP1A1, CYP1A2, CYP2B6, CYP2C19, CYP2C8, CYP2C9, CYP2D6, CYP3A4, CYP3A5
Column: 10637_2021_1156_MOESM1_ESM.docx-4-Recombinantly_Expressed_Enzyme
Caption: the in vitro studies describing key reagents, timepoints and conditions are included in the **supplementary material**  Supplementary file1 (DOCX 25 KB)

Genes (6): CYP1A2, CYP2B6, CYP2C19, CYP2C8, CYP2C9, CYP3A4
Column: 10637_2021_1156_MOESM1_ESM.docx-5-CYP_Enzyme
Caption: the in vitro studies describing key reagents, timepoints and conditions are included in the **supplementary material**  Supplementary file1 (DOCX 25 KB)

Genes (6): CYP1A2, CYP2B6, CYP2C19, CYP2C8, CYP2C9, CYP2D6
Column: 10637_2021_Article_1156.nxml--Enzyme_Target
Caption: Studies in human liver microsomes demonstrated that entrectinib inhibited CYP3A4/5 with an IC50 of **2**  In vitro inhibition of human drug metabolizing enzymes and transport proteins by entrectinib and M5EntrectinibDrug MetabolizingEnzymesCYP2B6CYP2C8CYP2C9CYP2C19CYP2D6CYP3A4/5Transport Proteins

Genes (5): CYP2B6, CYP2C19, CYP2C8, CYP2C9, CYP2D6
Column: 10637_2021_Article_1156.nxml--Unnamed_0

Paper: PMC8763936
